Gene lists read by software from the paper's tables and supplementary files (Rummagene). Names were converted to human gene symbols, whatever the organism studied; row order is not kept.

Genes (9): AIMP1, ALKBH2, ARHGAP6, DERL1, HADHB, NDUFA7, RERG, SDHAF3, ZFAND2B
Column: 12864_2023_9166_MOESM1_ESM.docx-12-Abbreviation
Caption: hydrothermal vent, Main Endeavor Field of the Juan de Fuca Ridge (47° 56’ N, **1**)  Additional file 1: Supplementary Figure 1. Distributionof 19-mer frequency in Ridgeia piscesaegenome. The short-insert paired-end reads (180 bp) were used to generate the19-mer frequency curve. Theheterozygous rate and the genome size were determined based on the k-merdistribution. Supplementary Figure 2. The phylogenetic tree of R.piscesae and 14 other lophotrochozoans.The tree wasreconstructed with single-copy orthologs using a maximum likelihood approach.The ultrafast bootstrap (UFBoots) value is listed above each of the nodes.Supplementary Figure 3. Genomic organization of Hox gene clusters in 4vestimentiferan tubeworms and 11 other metazoans. Hox genes are indicated as rectangles.The orientations of genes are indicated by arrows below the genes. The genecomposition and orientation of Hox clusters are consistent between two vent-dwellingtubeworms (R. pachyptila and R. piscesae), but slightly differentbetween vent- and seep-dwelling tubeworms. Supplementary Figure 4.Alignment of hemoglobins in four tubeworms. Each tubeworm has two copies of A1 chain, one copy of A2 chain, and onecopy of B2 chain in hemoglobins of tubeworms. A group of B1 chain in hemoglobinwere found in each of four species. Free cysteine was found in A2, B2, and B1chains in hemoglobin. Supplementary Table 1. Statistics of the genome sequencing data of Ridgeia piscesae. Supplementary Table 2. Statistic of the R. piscesae genome assembly. Supplementary Table 3. Assessment of genome coverage ratebased on short-insert paired-end reads remapping analysis. SupplementaryTable 4. Assessment of gene coveragerate using Trinity assembled sequences (Unigenes). SupplementaryTable 5. BUSCO evaluationof R. piscesae genome assembly. Supplementary Table 6. Summary of annotated repeats in R.piscesae genome. Supplementary Table 7. Statistics of functional annotated gene models in the genome of R.piscesae. Supplementary Table 8. Information of genomes used to perform phylogenomic analysis. Supplementary Table 9. Exon and intronlengths of genes in four Vestimentiferan tubeworms. Supplementary Table 10. Expression levels of hemoglobin genes withfree cysteine in R. piscesae. Supplementary Table 11. Gene families were significantly expandedin the genomes of all four tubeworms. SupplementaryTable 12. Gene families were significantly expanded in the genomes of twoseep-dwelling tubeworms. Supplementary Table 13. Positively selected genes (PSGs) in R.piscesae. Supplementary Table 14. Summary of genome assemblies using two other assemblers

Paper: PMC9921365
